Paper: PMC10765511
Gene lists read by software from the paper's tables and supplementary files (Rummagene). Names were converted to human gene symbols, whatever the organism studied; row order is not kept.

Column: Table_1.docx-1-ABCF1
Caption: Jiangsu Simcere Diagnostics Co., Ltd, and the selection of immune-related genes is shown in **Supplementary Materials**  Click here for additional data file
Genes (49): ADM, ADORA2A, AKT1, ANGPT2, ARG1, ATM, AXL, BCL2, BIRC5, BLK, BLM, BRCA1, BRCA2, BRIP1, BTLA, C1QA, C1QB, CCL13, CCL18, CCL2, CCL20, CCL21, CCL22, CCL4, CCL5, CCL7, CCND1, CCR2, CCR4, CCR5, CD14, CD163, CD19, CD1C, CD2, CD209, CD244, CD247, CD27, CD274, CD276, CD28, CD38, CD3D, CD3E, CD3G, CD4, CD40, CD40LG

Column: Table_1.docx-1-CD44
Caption: Jiangsu Simcere Diagnostics Co., Ltd, and the selection of immune-related genes is shown in **Supplementary Materials**  Click here for additional data file
Genes (49): CD47, CD48, CD6, CD68, CD69, CD70, CD74, CD79A, CD79B, CD80, CD84, CD86, CD8A, CD8B, CDKN2A, CEACAM3, CMKLR1, CPA3, CSF1R, CSF2, CSF2RB, CSF3R, CTAG1B, CTLA4, CTSS, CTSW, CX3CL1, CX3CR1, CXCL1, CXCL10, CXCL11, CXCL12, CXCL13, CXCL5, CXCL8, CXCL9, CXCR2, CXCR3, CXCR4, CXCR6, CYBB, DLL4, EGFR, EIF2AK2, ENTPD1, EOMES, FAS, FASLG, FCAR

Column: Table_1.docx-1-FCGR1A
Caption: Jiangsu Simcere Diagnostics Co., Ltd, and the selection of immune-related genes is shown in **Supplementary Materials**  Click here for additional data file
Genes (49): FCGR2B, FCRL2, FGF13, FOXP3, FPR1, FUT4, G6PD, GBP1, GNLY, GUSB, GZMA, GZMB, GZMH, GZMK, HAVCR2, HDC, HERC6, HIF1A, HLA-DMA, HLA-DMB, HLA-DOA, HLA-DOB, HLA-DPA1, HLA-DQA2, HLA-DRA, HSD11B1, ICAM1, ICOS, ICOSLG, IDO1, IFI27, IFI35, IFI6, IFIH1, IFIT1, IFIT2, IFIT3, IFITM1, IFITM2, IFNG, IL10, IL10RA, IL12RB2, IL15, IL17A, IL18, IL1A, IL1B, IL2

Column: Table_1.docx-1-IL21R
Caption: Jiangsu Simcere Diagnostics Co., Ltd, and the selection of immune-related genes is shown in **Supplementary Materials**  Click here for additional data file
Genes (49): IL2RA, IL2RB, IL2RG, IL4, IL6, IL7R, IRF1, IRF4, IRF9, ISG15, ITGA1, ITGAE, ITGAL, ITGAM, ITGAX, ITGB2, KIR2DL3, KIR3DL1, KIR3DL2, KLRB1, KLRD1, KLRK1, LAG3, LCK, LILRB2, LY9, LYZ, MAGEA1, MAGEA12, MAGEA4, MAGEC2, MELK, MKI67, MLANA, MLH1, MMP9, MRC1, MS4A1, MS4A2, MS4A4A, MSH2, MSH6, MTOR, MX1, MYC, NBN, NCAM1, NCR1, NECTIN2

Column: Table_1.docx-1-NFKBIA
Caption: Jiangsu Simcere Diagnostics Co., Ltd, and the selection of immune-related genes is shown in **Supplementary Materials**  Click here for additional data file
Genes (49): NKG7, NOS2, NT5E, OAS1, OAS2, OAS3, PDCD1, PDCD1LG2, PDGFA, PDGFB, PECAM1, PIK3CA, PIK3CD, PMS2, PNOC, POLR2A, PRF1, PSMB10, PSMB9, PTEN, PTGER4, PTGS2, PTPN11, PTPRC, PVR, RAD51, RB1, RORC, RUNX3, S100A12, S100A8, S100A9, SDHA, SELL, SH2D1A, SIGLEC5, SLAMF7, SNAI1, SPIB, STAT1, STAT3, STAT4, TAP1, TBP, TBX21, TCL1A, TDO2, TFRC, TGFB1

Column: Table_1.docx-1-TIE1
Caption: Jiangsu Simcere Diagnostics Co., Ltd, and the selection of immune-related genes is shown in **Supplementary Materials**  Click here for additional data file
Genes (38): CXCL2, FCGR3B, GZMM, HLA-DQA1, HLA-DRB1, HLA-E, OAZ1, PF4, PRR5, STK11IP, TBC1D10B, TIGIT, TLR3, TLR7, TLR8, TLR9, TNF, TNFRSF14, TNFRSF17, TNFRSF18, TNFRSF1A, TNFRSF1B, TNFRSF4, TNFRSF9, TNFSF10, TNFSF13B, TNFSF18, TNFSF4, TNFSF9, TPSAB1, TRAT1, TWIST1, UBB, VCAM1, VEGFA, VTCN1, ZAP70, ZEB1
